Paper: PMC13578629
Source: Rummagene, which extracts columns of genes from supplementary tables. Genes are given as human symbols even where the study used another organism, and not in the table's order.

Column: mmc1.pdf-5-Unnamed_0
Genes (20): CCL1, CCL2, CCL5, CXCL1, CXCL10, CXCL11, CXCL12, ICAM1, IL10, IL13, IL17A, IL18, IL1RN, IL2, IL27, IL4, IL5, IL6, MIF, TREM1
